Paper: PMC11377774 (part 4 of 9)
Source: Rummagene, which extracts columns of genes from supplementary tables. Genes are given as human symbols even where the study used another organism, and not in the table's order.

Column: 41467_2024_51767_MOESM5_ESM.xlsx-mTEC-gene
Genes (812): NENF, GSTP1, RPL19, ABHD5, CALD1, NFE2L2, FBXW5, LETMD1, MRPL43, AKR7A2, ATF3, RPS24, SAA1, MIMS2, PRDX3, EMC2, MRPL51, RBP1, KRT10, TCEAL8, RPS6, MRPL40, RPL37A, CTSL, UBAC1, RAB25, APMAP, SORBS2, RPL11, LIMA1, PRSS23, CLTB, TXN2, TGFBI, ATP5MC1, CAST, WFDC2, EDF1, TMEM9, SCOC, BLVRB, MT-CO2, BST2, ZFP36, NME2, C8orf82, DNPH1, SLC25A6, SIX1, MRPL33, MEA1, ALDH2, GSTM4, RARRES2, CISD1, CNOT12, DGCR6L, TSPAN4, RPL27A, S100A11, EIF2AK2, TSEN34, ALDH3A2, IRF6, REEP5, PRRG4, FBXO44, FGGY, TRIM29, RPL23A, ERGIC3, SVIL, IFI27, TNFSF10, ZC2HC1A, BEX3, TGM2, FIS1, NIPSNAP2, RPL26, CH25H, BLVRA, PSAT1, COL17A1, ALDH1L1, RPL36AL, GMDS, LGALS3, C1orf21, GPX4, WDR83OS, CDH3, RPS19, DMRT2, APLP2, SERTAD1, ANXA1, THY1, VMP1, AK2, SQSTM1, SCARA3, ACTA2, RPS9, ZFP36L1, GADD45B, GTF2F1, SLC39A1, FAAH2, MT-CO3, RHOC, SPTBN1, PIK3R1, ID1, CTNNA1, SERBP1, MSRB2, MRPS24, MT-ATP8, ANXA5, GSTA4, IER3, CST3, NGRN, VASN, TMED3, EGFR, HLA-A, TVP23B, LSR, ADK, CMTM8, KEAP1, HSBP1, MTUS1, CTNND1, DENND2B, MT-ND1, FKBP8, ZNF511, CAVIN1, GSTM3, EPHX1, VAMP3, CRIP2, WASL, CCDC90B, IGFBP7, SLIT3, RAB24, OSER1, PRDX5, FCGRT, EI24, CYSTM1, ECHDC2, MT-ATP6, ISL1, PFN2, RPS8, RAB13, PDLIM7, BAIAP2, RPL30, NAMPT, JUN, WLS, ZDHHC4, EVA1A, RAC1, CD9, TMEM141, STING1, CEBPB, CSRP2, FOXP1, EIF4A3, ERRFI1, YIPF3, IRF1, KDSR, RPS15, SGK1, AKR1C2, PMVK, CYB5R3, TPM2, RPL10A, FTL, BEX2, CXADR, RPL3, SAT1, MRPS18B, MYC, HDLBP, FLOT1, ATP1B1, INPP1, TPT1, EMP1, TMED1, MAGEF1, IFNGR1, KLF10, TMEM35B, LARP6, PRDX2, DEGS1, GSTM2, YBX3, PRPS2, TMBIM1, MDK, TSTD1, SMYD2, PPDPF, KRT8, GLUL, HSPA2, MRFAP1, TAP1, CD59, POLR2I, BTF3, CD40, IGFBP4, RPS7, NBPF14, AKR1A1, RNH1, MRPL20, ASPH, MEIS2, NBL1, HOOK2, TIMMDC1, SKP1, SEM1, CDK4, PEPD, NFKBIA, NME1, RPL35, S100A6, PDIA6, SLC25A4, ATRAID, MGMT, KLF4, GBP2, CD151, ARID5B, SERPINF1, MT-ND4, LMO4, CYP1B1, FN3KRP, SLC2A4RG, REX1BD, AAMP, AKIP1, MYL6B, RNF187, F11R, KDELR2, CCND2, RPL8, CALML3, TCEAL3, CDC50B, RPL17, ARMC10, MT-ND3, PCBD1, KDELR1, CTNNB1, ZYX, TRAPPC2L, C1S, RNPEP, BRK1, NUCB1, RGS17, FHL2, SPIDR, RHOBTB3, SEPTIN10, SOCS3, S100A14, KIAA1217, FAM162A, NCOA7, KRT5, RND3, SOD1, EID1, EGFLAM, CFAP68, CASP1, RAB34, RABGGTA, TSPAN3, EGR1, RPL7A, FAS, LMAN1, PON2, GADD45A, UNC50, BNIP3, FXYD6, TGIF1, KRT19, ECHS1, AP2M1, HINT1, JUNB, ASCL1, UROD, PLS3, AKR1C3, GSTO1, HOPX, PTMS, ESF1, PAIP1, RTL8A, CACNB4, RPS27A, KLF3, ISYNA1, NUDT3, CYP27A1, NT5C3B, LITAF, NDFIP2, EFEMP1, NDUFC1, SDHD, MAFF, TULP3, NME4, BDH2, PRSS8, BEND5, TM7SF3, RPL14, PGRMC1, PERP, SPAG7, LEPROT, NIFK, HYI, RPL7, MYDGF, SGCE, MRPS2, UQCRC1, CDC42EP4, RPL32, SORBS3, SOD2, CFL2, POLR2L, ATP1A1, TMEM101, VMA22, IFITM3, MT-CO1, TIMP3, SPINT1, BOD1, MRPS28, GSTK1, OSMR, TRAF2, EIF3L, MRPS26, KRTCAP3, PAX9, RPL13, NFIC, JAG1, RPL22, SFN, RCN1, FOS, COQ4, LMO3, APOBEC3G, NINJ1, STXBP6, KRT14, ARL2, RTL8C, KRT15, TPD52, MT-ND5, KREMEN2, CHID1, STAT3, PHB1, PLTP, MRPS33, PARK7, PDLIM1, SELENOW, RPS25, PTPRF, CCDC3, ATP6V0E1, NDUFB9, NT5DC1, TMEM59, ARL6IP4, SPINT2, CSTA, CLSTN1, FBLN1, SMCO4, ARF4, TYMP, RPLP0, RPS5, SELENOP, NFKBIZ, RPS4X, SMS, TADA3, BAG3, SPATS2L, FBXO2, PYURF, NUDT14, DSTN, SHISA5, SELENOM, TMEM204, TOMM7, MRPL27, CREG1, TMEM205, PLD3, HSPB8, CRTAP, PBX1, CDKN1A, MGST2, LY6E, KRT17, RPL24, RPS3, LRPAP1, SAMM50, NAXE, RPL23, PDXK, TPM4, PGLS, NDUFS4, CHLSN, RPL9, TCEAL4, EEF1G, RPL18, PRMT1, EGFL7, DDOST, DSG2, EYA1, HEBP1, VAMP8, MRPL24, ZBED2, ZFYVE21, ACTN4, TCEAL2, RSAD1, CMBL, DMKN, GSTO2, LDOC1, CCN1, HLA-E, KLK11, ERG28, EFEMP2, MGST1, BHLHE40, TPI1, B3GAT3, CCL19, NHP2, GRINA, DSP, RAB14, FTH1, CYBRD1, DUSP6, FN1, CIMAP1B, BCAM, CSTB, IKBIP, ARL3, TMEM109, HLA-B, DCN, PDPN, TP73, SERPINB6, RPS14, PLEK2, DNPEP, IMPDH2, RPL12, TSC22D1, SURF2, SYNGR2, AMOTL1, ANAPC13, PEG10, MED21, RPL13A, CCND1, RSL1D1, APOE, MRPL32, GNPTG, CBR1, ILK, LYPD1, IFNGR2, MRPS7, STOM, PRKCSH, NSMCE1, EIF3E, EIF6, AHNAK, EYA4, YWHAE, PHPT1, CHCHD10, TSPAN13, CFB, MANBAL, CAPN2, MYG1, PHYHD1, TSPAN6, SCRN2, CRYZ, CPE, C5orf15, MT-ND4L, NFIA, ASAH1, MGST3, KCTD1, COL6A2, CADM1, BCL3, FAM107A, IER2, AOPEP, RHOB, NDRG2, CRIPTO, FLNA, SLC25A3, NECTIN2, PKM, PHLDA1, NFIB, PPP1R15A, VDAC2, BCAP31, MAFB, FAM174A, BEX4, TCF4, RPLP1, ERCC1, PNRC1, DHRS4, RELB, TMEM14A, COA3, LAPTM4A, HERPUD1, TRIP6, VGLL4, CALR, LTBR, CRABP2, MVB12A, S100A13, TMEM237, S100A16, RBMS3, PLSCR1, SLC9A9, COPS7A, LIFR, RAB1A, ISLR, DUSP14, LGALS3BP, PRDX4, IGFBP2, C3, RPL36, EBPL, NNAT, RPS19BP1, GABARAP, GPNMB, PRNP, MACROH2A2, FHIT, RPL5, TP63, ZSCAN18, CTSF, HAUS4, IL6ST, ANXA2, DDR1, DST, ALDH7A1, HES1, PEBP1, CIRBP, PLPP3, RPL35A, SSU72, COX7A2L, C1R, MIDN, NOP53, CCL2, MAP3K20, NDN, CTSV, CEBPD, MAGED2, RPS4Y1, GRN, LMNA, MT-CYB, CNN2, AAMDC, APH1A, SMAD5, H3-3B, DEPP1, RPS18, TIMP1, HAX1, ARL1, ALDOA, PAX1, AHCY, TUSC3, HSBP1L1, MYL9, STUB1, IFI27L2, QTRT1, TSPO, ZNF503, PFDN5, SSPN, JUP, LAMTOR4, FLOT2, PHLDA3, NAA20, LTBP3, MTCH1, COX7A1, NDUFS5, FSCN1, COMT, TNFRSF12A, PRDX1, GADD45GIP1, NPC2, ALDH9A1, APEX1, PHB2, PHGDH, POLE4, GAS6, ARL4A, LAMTOR1, PSMB5, SERPINB1, PDE1A, IGFBP5, LAMTOR3, PRDX6, EYA2, AP1S1, CDH1, APOBEC3C, SERPING1, CSRP1, ITM2B, SGCA, CXCL12, TMEM14C, NPM1, NET1, PPT1, TUBB4B, SLC14A1, CNN3, RPL29, DDB2, DPYS, TMC4, SYNPO2, RPL6, LGALS1, FUCA1, MICOS13, TNFRSF1A, EPCAM, MRPS21, MIF, LAMP1, KRT18, RRAGA, TRAF4, IFI6, CXCL14, TCF7L2, NUPR1, GMPR2, CLU, PRXL2A, NME3, IFITM1, LAYN, ATOX1, DUSP23, STOML2, CLTA, CLNS1A, GAMT, PIM3, GCSH, RIC3, FOSB, MT-ND2, PEA15, SH3BP5, CD63, LAP3, PALLD, NDUFB7, KRT7, PDGFA, RBBP8, ADI1, ANXA7, CLPTM1, SULF2, MPZL2, COX14, ATP5PD, CSRNP1, TMEM219, RELA, SOX15, CNBP, ATP5IF1, ETS2, ANXA4, ALDH4A1, SPARC, FN3K, APP, S100A10, TRMT112, RPL15, TCEAL9, MAP3K13, BLCAP, GNB2, PDLIM4, FBL, KLF5, ECSIT, MLF2, MT-ND6, SH3YL1, PTOV1, PRPSAP1, RPS2, RBPMS, PKIG, COL6A1, CRYAB, DCTD, HCAR2, FXYD1, HCFC1R1, HIBADH

Column: 41467_2024_51767_MOESM5_ESM.xlsx-DN_early-gene
Genes (505): HINT1, CD37, RPS9, FLNA, LAMTOR2, RAB31, TYMS, DCTPP1, FAH, ARPC1B, ZFP36, PIM3, PIM1, ENOPH1, NIN, HLA-DRA, SORL1, MAP3K8, RPL24, UQCC2, PSMB8, HAUS4, TMBIM1, CALHM6, RPL19, PHB1, CD33, MSN, MT-ND1, HLA-C, FTL, LGALS1, LYPLA1, TRAF4, VDAC2, CHLSN, DNAJC1, PRDX6, PDLIM1, LSM4, MDK, PRNP, IFITM3, LYL1, CSTB, RPL14, TGFB1, CYC1, PRR5L, VAMP8, PKM, BASP1, SPNS3, ATP5MC2, GBP4, NME1, MYADM, UMODL1, PLAC8, RPS10, POLR2H, RPL12, RPS18, CD48, GRAMD1A, CALR, SMS, RPSA, RIPK2, MAP7, HOPX, NDUFB11, CD79B, RPL35, SMIM24, ADGRE2, UQCRH, HOXA9, PRELID1, RPL36, SH3BGRL3, CCT2, PLIN2, RCC1, HENMT1, MEF2C, TAGLN2, RPS24, MACROH2A1, TOMM5, TESC, HLA-DPA1, SEC11A, CLEC11A, NFE2, ZBTB16, JUP, SLIRP, NIBAN3, BNIP3, SNU13, CD34, ITM2A, MPO, POP7, UBE2L6, DDX21, LTB, PTPN6, GCNT1, SLC25A3, HSPBP1, CLTA, TMEM126A, SYTL1, MGST2, CAPG, ALG3, SASH3, FSCN1, MGLL, PRAM1, APOBEC3G, FXYD5, FTH1, BSG, CDK4, FHL3, MRPL40, NME2, NUDT8, SS18L2, SLC2A5, PYCARD, S100A4, RPL26, NHP2, EMP3, VIM, HMGA1, CTSS, CREG1, KCNAB2, RPL3, TNFRSF4, POLR2L, CASP3, NCF4, CD74, CYTH4, NIPSNAP1, TAF1D, IFITM2, COX5B, RNF130, COMT, G6PC3, EGR1, IGLL1, C1QBP, NUTF2, PRF1, ACTN4, TIMMDC1, RAMP1, EXD3, LRRC41, CLNS1A, RGS1, LTBR, TXN2, TIMM13, TNFSF13B, RPL18A, CD44, NDUFS8, ACY3, RPL18, WDR83OS, PLP2, IFITM1, LAPTM4B, GIMAP7, NFKBIZ, PLEK, SNRPD1, SNX10, RALA, PSMB5, S1PR4, ETFA, CCNB1IP1, AHCY, SQSTM1, PRDX4, CXXC5, PARP1, ELAVL1, IRF5, RPS3, PPP1R18, ARHGAP25, UFC1, ATP5MC1, BNIP3L, FOS, INKA1, RPS2, SPINK2, B3GNT2, HCST, WDR18, PHB2, PGD, AP1S2, RHOB, SELENOK, ENO1, SLC25A6, SERPINB6, BAALC, FABP5, CYTL1, AKR1B1, PSMD8, MACF1, ICAM3, CLIC1, TIMP1, SNRPE, HLA-DPB1, RILPL2, TMSB10, RPL17, TMEM147, NPC2, PHPT1, RPS17, RHOG, TMEM97, LAPTM5, RUNX3, PTRHD1, TMEM109, KTN1, FOSB, SLC25A39, MYCN, GALNT6, SPINT2, EIF3G, RPS15, MBOAT7, RPL8, TNFSF10, CORO1A, NFKBIA, SCCPDH, HSD17B12, EXOSC7, RPLP0, TPM4, MGMT, EIF5A, CD63, RPL29, CD82, LAMTOR1, CARD11, BIN1, RNF24, TUFM, IQGAP2, PRSS57, OLA1, RIN3, MCRIP2, ARMH1, GADD45GIP1, RPL27, CNN2, AKR1A1, PARVB, SRGN, PPP1CA, LPAR6, RPLP1, BST2, PDE4B, RPS4X, NDUFB2, GNG11, AKR7A2, EEF1G, NDUFAB1, AFF3, CCDC85B, CTSC, NOL8, RPL15, GPI, ARPC2, EIF3F, B2M, ALDH2, ADISSP, FCER1G, MDH2, ASAH1, CYBA, GYPC, TIMM10, PPIF, NDUFS5, PGAM1, MTHFD1, MRPS12, DDAH2, NME4, GNL3, LAT2, PEBP1, FES, LST1, CD69, HLA-A, EGFL7, KLF2, DAND5, GIMAP2, APEX1, RPL38, STT3B, LY6E, RPL37A, COX5A, MATK, TGFBR2, TMT1A, MICAL1, NRM, JAGN1, GGCT, EEF1B2, CSF3R, CD7, NOB1, HLA-B, VPREB1, SELENOH, EIF5B, SNRPB, RPS14, RELB, PRSS2, AGPAT2, TOMM22, CYB5R4, COA4, IMPDH2, REX1BD, LDHA, CTHRC1, HLA-DQB1, HLA-DRB5, COTL1, CAT, IGFBP7, PSME2, AREG, RNF220, EXOSC5, TMEM14C, TRAPPC6A, RPS27A, VDAC1, FIS1, TNFRSF14, NR4A1, ARL2, CLEC4A, THEM4, CSK, ATP5F1D, FARSA, ELMO1, CD164, LIMD2, CD53, LSP1, CTSW, GSTP1, SERPINB1, CYB561, HNRNPA1, HHEX, MIF, HLA-DRB1, RPS16, P2RX1, PRMT2IP, LTAP1, EBPL, EIF4EBP1, SVOPL, LSM7, CRTAP, RPL27A, ZMIZ1, LSM2, TALDO1, DTD1, ISYNA1, RPS5, PGLS, ETV5, KLHL6, SNORC, SELL, ERGIC1, CD244, DCPS, MRPS2, MRPL11, PHF19, BTK, DEPTOR, LYN, ZYX, GLIPR2, GNA15, RCBTB2, MGST3, CD83, GPX7, FAM162A, RPS19, TBXAS1, WDR43, ETHE1, LAMTOR4, ATF3, RPS26, RPL7A, TNFRSF18, PECAM1, POLR2F, ERG, NR4A2, GAPDH, DOK3, CCND2, RPL32, PAICS, CD58, GSN, TPM3, TYROBP, PCBD1, RASGRP2, SPI1, C1QTNF4, DBI, TPI1, RAN, TMED9, DNMT3B, RPL13A, IL18, STAT5A, NPM1, LGALS9, NKG7, RHOBTB3, ALDOA, TKT, HPGDS, FDFT1, MRPS27, RGL4, ANGPT1, NDUFS3, LY86, NDUFAF2, TCF4, TMEM179B, RPL11, ARHGDIB, RAB8A, RPN2, GPX4, IRF8, TSEN54, HSH2D, GNAI1, RPL23A, ORAI3, MPST, FAM110A, SEPTIN11, GLRX2, MTHFD2, MYO1G, SLC44A1, MCM5

Column: 41467_2024_51767_MOESM5_ESM.xlsx-DN_blast-gene
Genes (755): INSIG1, NSMCE4A, CMC2, SNRPC, PSMA7, HMGB1, RFC4, GPN3, TPX2, CENPQ, CTNNAL1, NEK2, NCAPG2, GINS4, POLR2H, ARL2, NOP56, ARL6IP1, NET1, TUBB4B, UQCC2, NDUFS6, RUVBL2, POLD3, ANAPC11, DSN1, TOMM5, TYMS, PBK, SMC3, TMEM109, C1orf35, CCNB1, FBXL5, IDH2, MND1, ARL6IP6, SNRPG, BRI3BP, PDCD5, SF3B4, KIFC1, E2F8, KNSTRN, KNL1, MIS18BP1, TCEAL9, MAP3K20, MSH2, PTBP1, MRPL27, BRCA2, CDCA2, COPS3, MCMBP, MCM10, HP1BP3, ARHGAP19, ZWINT, LYAR, SRSF10, BUB1, ANP32E, COX6A1, AURKA, RBM17, RFC3, MACROH2A1, UQCRQ, NHP2, CENPA, CCNE2, RIF1, NCAPH, ISYNA1, HELLS, TPM3, POLR2E, CRIP1, NONO, NSD2, CALM1, LIG1, SPC25, SNRPD3, HINT1, RPA3, SGO1, SNRPD1, KIF14, SAE1, FANCL, PRIM1, RRM2, SNRNP25, H2AZ2, EXOSC9, MPC2, NUDT1, AKR7A2, RBBP7, RBX1, BANF1, FABP5, JPT1, ZNF714, KIF20A, AURKB, DCXR, POLR2L, POLR2K, SOD1, CDT1, TRAIP, ELP5, PSMC3, GYPC, NCAPD3, BTG3, DEPDC1B, HMGB3, C12orf75, SLBP, ATF3, CBX3, HNRNPDL, SFPQ, SLFN13, YEATS4, GSTP1, SGO2, TFDP1, H2AC16, H4C6, SPDL1, COX5A, CFL1, HMMR, TAF15, NEIL3, NDC80, CCNB2, SACK1D, TMEM237, DHX15, NUP37, KIF23, PAFAH1B3, RPLP1, PITHD1, HNRNPF, PSMB9, H2AC12, POC1A, HNRNPU, RHOA, FDPS, ODF2, WDHD1, DUT, HACD3, PLK1, POLQ, TIPIN, EBP, ATP5IF1, WEE1, RTKN2, BORA, KIF20B, RPA2, POLR2D, CNTLN, RALY, ATP5MC3, SIVA1, HAUS1, H2AC11, G3BP1, GGCT, FANCA, CIP2A, CEP55, BRD7, SKP2, UBE2T, PKM, RMI2, KNTC1, NAA38, RRM1, PHPT1, TMPO, HMGN2, CASP8AP2, UBE2A, ECT2, PHIP, NUSAP1, FADS1, RAD51C, TPRKB, HMGA1, ATP5MC1, ELOC, ILF2, HAUS8, ORC1, PFN1, NDUFA6, RRP7A, DNMT1, MCM6, CDK4, CDCA8, CNP, H2AX, MT-ND1, SCCPDH, H2BC13, PCNA, RBL1, DENND10, RBBP8, EIF4EBP1, PIM1, SYNE2, CARHSP1, CHEK1, NME4, RANGAP1, TUBB, MTHFD1, POP7, H1-5, CALR, DTYMK, STIP1, CBX5, MNS1, CENPM, ITGB3BP, DDB2, H1-4, TK1, PHGDH, VDAC1, CENPN, H2AC4, EIF2S2, MSH5, EZR, CTCF, KPNA2, RANBP1, MASTL, TALDO1, MKI67, GNG5, LDHA, HNRNPA3, BARD1, CCT5, H4C4, MTHFD2, TRA2B, DIAPH3, H2BC14, KLHL23, POLE3, DEPDC1, CNTRL, COMMD4, GUSB, CPAP, PAICS, PHF5A, CDK2AP2, DEK, POLA2, YWHAH, MSH6, PNP, MRPL51, PGK1, PA2G4, MCM3, KIF15, ATP5MF, RPN1, PPM1G, PSMB3, PAXX, MDK, PRKDC, NRM, LMNB1, CORO1A, DBF4, H2AC17, MRPS6, PSMG1, SNRPA1, ASF1B, NUCKS1, SRSF7, FANCD2, POLD1, KIF18A, ACAT2, IER2, PRR11, LSM4, CFAP20, CDCA7, ERH, CBX1, CENPP, GINS2, SUMO3, MARCKSL1, HJURP, PRPF19, MAD2L1, TUBA1A, CHAF1B, XRCC2, COX8A, SPAG5, HNRNPM, BLOC1S1, IGLL1, GLO1, FAM111B, YWHAQ, SLC25A5, SLC43A3, ACYP1, SUMO2, PGD, STIL, RACGAP1, PIMREG, MICOS10, DSCC1, SASS6, PSMB8, PSME2, DNA2, GPSM2, PPIL1, NUDT21, PPIG, PLP2, CCNA2, H3C7, LRRCC1, GMPS, MLH1, SSRP1, DDX39A, HADH, PKMYT1, ASRGL1, PSMC5, CHAF1A, HAUS4, SLIRP, HNRNPD, GPANK1, GAPDH, MZT2A, FANCG, PLK4, RHNO1, TMEM14C, RNPS1, SUV39H2, DCTPP1, PBRM1, STMN1, HSP90B1, PSMC3IP, DYNLT2B, HAT1, ENO1, NDUFB11, SMC2, FANCI, ALDH7A1, COX17, CCDC18, SRRT, INAFM1, CALM2, ALDOA, CENPU, CDC5L, BRCA1, BIRC5, PSIP1, CENPK, KIF18B, FBXO5, YBX1, EIF4A3, UBE2S, ZNF367, RAD54B, MYBL2, H2AZ1, FOXM1, HNRNPA0, CDCA3, DCTN3, HMGN5, DDX11, CDKN2C, MELK, MRPL11, MTFR2, GMNN, IFT25, RUMY2, RBBP4, H2AC13, CEP57, HTATSF1, SVIP, NUP62, GINS3, WDR76, PDAP1, H4C3, CHCHD2, H2BC15, UQCRC1, CYCS, VRK1, CDCA4, SMC4, CENPF, RFWD3, BLM, NDE1, CENPS-CORT, RFC2, PIN1, RAD51AP1, NDUFB6, IMMP1L, PSMD14, TPGS2, NUCLEOLIN, RAB8A, POMP, PXMP2, TACC3, KIF4A, E2F2, PHF19, AKR1B1, HMGXB4, NCAPH2, BEX3, TROAP, GINS1, ATAD2, KPNB1, H2BC3, SPC24, UHRF1, TIMELESS, HAUS5, ANP32A, ACTB, ANP32B, MZT1, TUBA1C, NUF2, PPDPF, DAZAP1, CHRAC1, EXO1, FDFT1, PRC1, AHCY, MCM8, CKS1B, H2AC20, EIF3A, SMS, H3C3, UBE2C, CDC6, TOPBP1, UBA2, DLGAP5, SAC3D1, TXNDC12, XRCC6, PTTG1, HYI, BRIX1, GNAS, UBE2N, C21orf58, CDK2, H3C2, EMC9, UBR7, MRPL17, HIRIP3, MFGE8, FEN1, RHEB, OIP5, H1-3, SHCBP1, MCM5, CCDC34, SMC1A, PPP1CA, EWSR1, MCM4, POLE2, BUB1B, HINT2, TPI1, UNG, CENPW, SRSF2, CLIC1, HPRT1, GPX4, POLD2, PRDX3, NUTF2, AK2, SRP9, LCP1, UBB, SHMT1, CYC1, CDC25B, CHCHD3, GGH, DONSON, CLN6, CENPH, C1QBP, SNRPB, TAGLN2, TMEM106C, ARHGAP11A, LBR, PSRC1, H1-10, CDC45, LRRC59, RNASEH2C, CLSPN, TTF2, DYNC2I2, NAP1L1, PPIH, KIF11, H4C2, PTMA, CDC25C, GTSE1, DBI, PARPBP, MAD2L2, PPIA, NME2, HNRNPA2B1, CKAP2, MXD3, BRIP1, ELAVL1, MIF, NDUFA12, H2AC8, HMGB2, EXOSC8, MCM7, MIS18A, RPA1, PSMB2, SKA1, TOP2A, DNAJC9, THOC3, VBP1, FIRRM, ATAD5, HNRNPR, RAD23A, NUDT15, DHFR, HNRNPAB, TIMM23, DPM2, NME1, RPL35, HILPDA, SUPT16H, CCNF, NAE1, USP1, MAGOHB, C5orf34, PGAM1, TPR, PRIM2, PPP1CC, SF3B2, RFC1, LSM6, VDAC3, TRIM28, H2AC25, CALM3, UBE2I, RAN, PPIF, BOLA3, RFC5, POLR3K, MAGOH, PRDX2, E2F7, RPL39L, PCLAF, SNRPE, ZGRF1, TPM4, CENPL, MZT2B, CKS2, SNRNP40, BCL2L12, CEP295, CENPE, NUDCD2, SELENOH, IER3IP1, H2AC14, LAGE3, CDCA7L, LSM5, ITGB1BP1, BUB3, ESCO2, TTK, RAD21, APOLD1, DDX46, MGME1, NCAPD2, CEP152, CAPG, FUS, SRSF3, SKA2, SF3A2, XRCC5, PIH1D1, CDC20, CDCA5, KIF22, PTGES3, NUDC, PDIA6, FN3KRP, NDUFS8, SRRM1, CENPX, TEX30, FKBP3, AP2S1, CDK5RAP2, ACTL6A, MCM2, CSE1L, TMEM97, CHTF18, RNASEH2A, ORC6, HMGN1, TRIP13, CDK1, NCAPG, WBP11, H2BC9, ILF3, ASPM, TECR, PHB1, STAG2, VIM, ATP23, RECQL4, RAD54L, CCT6A, LDLR, TXN, CIT, MEA1, CEP78, TCF19, FAM111A, CKAP2L, DYNLL1, CENPO, MDH1, H3C12, VPS29, UFD1, DTL, SET, TUBA1B, ANLN, CCDC167, H3C8, MT-ND6, RECQL, EIF5A, H2AC21, RCCD1, CDKN3, NDUFB3, SKA3, ZWILCH, MRPL18, RMI1, SLC20A1, TUBG1, EZH2, PSMD1, TEDC2, INCENP, NASP, ODC1, ACOT7, SUZ12, RAB11A, ERI2, LSM3, HMGCS1, DKC1, BAZ1B, KIF2C, CKAP5

Column: 41467_2024_51767_MOESM5_ESM.xlsx-DN_re-gene
Genes (228): TNFSF8, EIF3E, ATP6V1G1, H1-0, SOCS3, DDX5, ACAP1, EFNA1, ABHD14B, CAMK4, TSC22D3, TFDP2, PITPNM2, LDLRAD4, SOX4, APBB1IP, FYB1, PTDSS1, PXYLP1, CD3D, ANTKMT, UQCRB, ARGLU1, SCN3A, LZTFL1, RSRP1, CD3G, NOP53, PTP4A2, SMIM26, ADA, ARHGEF3, VIPR2, CIRBP, EIF2S3, OSBPL5, HSPA1B, BTF3, UBE2B, SMDT1, N4BP2L2, CEP70, RSL1D1, PABPC1, CHURC1, RPL34, NACA, LCK, RHOH, GALNT2, JUN, ISG20, IGF2R, CD3E, GRINA, RACK1, SELPLG, PTCRA, COMMD6, ZFP36L1, SLC7A6, CD7, CD99, MCPH1, SNRPN, RPL5, RGPD3, SYF2, OGT, LETM1, TCF12, RAG1, H2AC6, VAT1, RUFY3, NBDY, PGPEP1, CCNL1, RPS4Y1, OSTC, LUC7L3, H3-3B, DNTT, EIF1, TSPAN31, HES1, TOX2, EVL, ITGA4, KMT5B, PHYKPL, TRAF3IP3, KMT2E, HSPA1A, MAL, RGS10, PIGZ, PTPN2, YWHAZ, TSPYL2, GPSM3, TAF7, MTRFR, PSAP, POLD4, TMEM131L, RNF7, KDM5B, IL7R, DAZAP2, MSI2, TTC14, MDM4, SON, NDST3, MME, PNISR, LAT, PTPRCAP, IGBP1, ZNF493, PAFAH2, H2BC12, CMTM8, COX7A2L, BCL2L1, SRSF5, CLIP3, PFDN5, RPL10, RPL35A, H2BC21, EPHX2, CD8A, CD247, MT2A, UGP2, NAPA, MAP1A, CD2, NINL, HSPE1, EEF2, SASH3, AEBP1, PBXIP1, DGKA, DDX17, SSR2, SSBP2, RANBP2, PGM2L1, DNAJB4, MAP1LC3B, JCHAIN, YPEL5, BCL11B, GLIPR1, GMFG, HSPB1, GRAP2, NME3, SYNGAP1, PFKFB2, GRSF1, RPL36AL, PARP10, TNRC6C, RPL30, EIF2A, RPL39, NEIL1, APRT, NLGN4X, UCP2, RASSF6, LTB, TP53INP1, GUK1, ALKBH7, EPC1, TSHR, RPL6, ERN1, DUSP1, DNAJC4, EIF4G2, PNRC1, RCSD1, CD37, DDIT4, RAG2, TCF7, FNBP1, ARPP21, CD1E, RABAC1, RPS27, NEGR1, ITPR2, LEF1, CLK1, SERPINF1, PCDH9, TXNIP, RBM39, DNAJB1, BTG1, SARAF, NR3C1, ABCA1, JUNB, ANAPC16, MZB1, HAGHL, BTG2, EIF3H, SEPTIN6, ATP5F1A, LAIR1, CD1B, ZMYM2, AQP3, ZFP36L2, MOB1B, DAPK1, LRRC28, ZNF280D

Column: 41467_2024_51767_MOESM5_ESM.xlsx-DP_blast-gene
Genes (874): MT-ND6, MED30, TK1, PGK1, PRIM2, CENPA, CISD2, HNRNPA3, NDUFB2, HMGA1, SNRNP25, NDUFB6, BAG1, PSMB7, NDUFAB1, VPS29, PBK, SEC61G, MCM4, UHRF1, FABP5, MAD2L2, NDUFS6, CRIP1, CCT7, CDCA7L, LBR, PPM1G, CCDC88A, RPL39L, SF3A3, SNRNP40, TOPBP1, SNRPA1, OXCT1, CEP43, PRDX6, BANF1, SNRNP48, SSNA1, ATP5PB, RAD54L, INCENP, HMGN5, ECT2, RPL27A, NDUFB9, ATP1B3, CBX5, MEA1, CDCA2, RBBP7, ARL6IP6, AP2S1, CEP55, NUCLEOLIN, MAP3K20, H2AC20, PSMA3, HNRNPA2B1, MRPS15, RPL36A, GTSE1, PRPF40A, PDS5B, KIF11, CBX3, MAZ, MRPL3, ADA, LSM3, CTPS1, TCF19, BID, CDK4, CDCA5, PRDX3, BRD8, VDAC3, LAGE3, TSEN15, SRRT, H2AC17, RUVBL1, DMAC1, DUT, GART, VDAC2, NONO, MRPS34, POLR3K, GPANK1, HAUS2, DSN1, RRM2, TUFM, PRPS2, HSP90B1, CCDC167, CDK5RAP2, NSD2, NUDC, CYCS, SHMT1, HNRNPF, VDAC1, DDX46, COPE, CDC20, CYB5B, OLA1, HAT1, TCOF1, GOT2, ANLN, EXOSC3, ELOVL5, DYNLT2B, SRSF9, CCNB1, ARHGAP11A, UQCRFS1, TUBG1, POLR2F, CCDC124, LSM6, POP7, RRP7A, EEF1B2, ACTB, NDUFS7, UQCRH, SRSF7, NDUFA2, ATP5MK, PSMA2, XRCC6, RPA3, CKAP5, LSM7, BARD1, SGO2, GLRX3, H2BC9, NUTF2, RPS16, SLC25A11, MRPL16, GGCT, TOMM5, XRCC5, NOP58, HMGB2, SLC25A3, EIF3A, ILF2, TRNAU1AP, SMPD3, KIF2C, NME4, EXOSC8, C21orf58, HIRIP3, PSMA6, PAICS, EIF4A1, SUCLG1, EBP, MCM5, SKA3, SRPK1, NUF2, MRPL52, VBP1, JPT1, RFC5, ZWINT, DCTPP1, CDC25C, MAPRE1, DCXR, PLK1, CSNK2B, RPS2, PTBP1, LMNB1, ELAVL1, SMC1A, NAA38, SMARCC1, H2AX, NCAPD3, H2BC15, COX8A, CENPW, ELOB, CCT8, MCM10, TXNDC17, FANCI, SNRPD3, TKT, NME2, POLR2I, TFDP1, C1QBP, MORF4L2, RPL35, ANAPC11, NDC80, PSMD14, FARSA, COXFA4, EZH2, HMGN3, COX6A1, KIF20B, ITGB1BP1, DBF4, RACGAP1, NHP2, NEDD8, SF3B6, CIP2A, PHB1, CALR, DHRS4L2, SUMO1, TAF15, TACC3, TXNL4A, MCRIP1, PSMD7, UTP18, MZT1, NFYB, SDHA, BTG3, SDF2L1, PSMA4, SNRPD1, NEIL3, PTGES3, ACAT2, UBR7, POLE3, TOMM22, BOLA3, PARPBP, APOLD1, NDUFB3, TMEM258, SUZ12, LUC7L2, NUSAP1, EXOSC9, CENPM, PSMB2, RAB8A, KHSRP, REC8, CDC45, KNSTRN, C12orf75, HNRNPA1, RAN, LSM4, SNRPF, PAFAH1B3, KIF5B, ATP5MC3, RMI2, DYNLL1, MZT2A, DNMT1, GNA15, GAPDH, CKAP2, PSME2, ADD3, NAP1L1, SLC29A1, CDT1, HNRNPH3, POLR2E, NUDT1, CHRAC1, MLH1, ELP5, BCL2L12, CSE1L, NDUFAF3, CTNNAL1, H2AZ1, COX5A, H1-4, ATP23, TTF1, CENPX, NDUFV2, H2AC16, MRPL51, MIS18BP1, HINT1, NDUFB7, RPLP0, HJURP, CBX1, PSMB6, TOP2A, HNRNPM, UQCC2, PSMD8, H2AC8, PGAM1, SKA2, GINS2, STOML2, UBB, CENPN, RPS17, RAD51C, KIF14, RNPS1, NRM, DHX15, MELK, ACYP1, CDCA4, CCNG1, SPC25, CDCA8, SKP2, MYC, PPP1R1C, GLO1, PPIH, FH, EIF2S1, TYMS, H1-5, BRCA2, HSPD1, RHOA, DNAJC9, CDCA3, CCNF, CCT6A, H1-10, PDCD5, ALDOA, RPL26L1, CKLF, ATP5MC2, SNX5, PSMG2, DRG1, NASP, ESD, MDH2, PPP4C, H2AZ2, HDAC2, SNRPE, CCND3, SNRPG, DCAF7, HNRNPD, SRRM1, CCNB2, NDUFA12, YEATS4, TUBA1C, ATP5PF, SNRPA, CCT3, FKBP3, CHCHD2, SRSF3, DBI, H4C3, KIF15, KIF22, GUSB, USP39, ERH, KPNB1, ODF2, COX6B1, RFWD3, IFI16, MRPL11, MND1, CMC2, MSH6, CDC25B, KIF20A, SYNCRIP, INSIG1, NUP62, LIG1, SAE1, ATP5MC1, SF3B2, SSRP1, LDHB, DTYMK, SLC25A5, SAP18, YWHAQ, CCT5, RUVBL2, HACD3, RANBP1, BAZ1B, BTF3, EIF2S2, PPIG, DDX39A, NUCKS1, EIF4A3, COPS3, SMC3, SNRPB2, NDUFB11, TEX30, AKR7A2, NDUFS8, BRIX1, SFPQ, ZCRB1, POLR2L, NSL1, UFD1, BUB1, ENO2, U2AF1, DHFR, SNRPB, KNL1, IER3IP1, RHNO1, EIF4H, PSMD1, PDIA6, PPA1, RPA2, GTF3C5, PRPF19, TRA2B, LSM2, NSMCE4A, SLC20A1, TPI1, G2E3, CYC1, POMP, MRPL13, LSM5, RPL4, COX6C, NCAPG2, MTCH2, SEM1, PPIA, VRK1, HMMR, FUNDC2, HNRNPUL1, NUP93, H2BC11, RAB11A, CDKN2D, DDX11, CTCF, GCHFR, TXN, EEF1E1, RFC4, RPS5, PHF5A, H2AC21, PA2G4, XRCC1, NCAPG, KEAP1, UCHL5, PKMYT1, DTL, PPP2R5D, YWHAE, CDK2AP2, ITGB3BP, C1orf35, GLRX5, CDK2, SMARCA4, UQCRQ, CENPV, HMGB1, RANGAP1, MRPL27, PHGDH, FUBP1, HSPA5, CHAF1A, CDK1, CALM2, TCEAL9, NPM1, IMMP1L, CHEK1, RPLP1, NDE1, TMX1, U2AF2, DEPDC1B, AURKA, H1-3, DCTN3, HTATSF1, PTMA, PSMD11, TMPO, FDPS, MSH2, PGRMC1, SF3A2, HAUS1, PSMG1, RFC1, IMMT, LRR1, GDI2, ZNF22, WDR76, OIP5, EIF1AX, NME1, RCC1, SLIRP, PPP1CA, H2AC13, RPA1, GSTP1, HPRT1, ORC6, GMNN, C8orf88, ACAA2, HES4, RPSA, HNRNPAB, TOP1, ENO1, ACTG1, RBX1, PSMA7, RBMX, PSMB1, TOMM40, HDGF, SLF1, USP48, DONSON, DLGAP5, ASPM, SERBP1, TUBB4B, ANP32A, CEP57, IFT25, PFN1, NAA50, APIP, NUCB2, ID1, BRCA1, TALDO1, LDHA, POC1A, ASF1B, SCMH1, BUB1B, GGH, RRM1, MRPL37, NDUFB4, AHCY, SYNE2, SNRPC, ILF3, TUBA1B, DIAPH3, THOC3, POLD2, PARK7, COX7B, MCM6, PHB2, CANX, YWHAH, COX17, HMGN2, TPX2, LRRC59, BLOC1S1, RPL23A, PRIM1, GPN3, RPS6, PHF19, NUP37, SEC13, HADH, RTRAF, TCP1, SF3B4, CCT2, NUDCD2, MLLT11, CALM3, RAB5IF, PCNA, H3-3A, PDZD11, MACROH2A1, GNG5, FOXM1, POLR2K, CNTRL, FBXL5, CCDC34, NDUFS3, ACTL6A, CENPH, CCP110, PNKD, AAAS, CHCHD3, CLSPN, ATP5F1B, PIM1, ATP5F1A, RBBP4, FHL2, ATP5PD, CEP78, MRPS16, RNASEH2A, CCT4, MPP1, UBE2T, HNRNPK, PSMB3, PDAP1, SMC2, ANP32B, PSMD2, KIF18A, CCDC18, RBM3, PSMG3, ARL6IP4, SSBP1, SUPT16H, EMC9, RBM17, RNASEH2C, PSMA5, THOC6, AURKB, ARL6IP1, FIRRM, TROAP, MZT2B, POLR2H, PIN1, ATP5F1C, HNRNPR, CFL1, UQCR10, RBBP8, PXMP2, NDUFS5, CASP8AP2, FBL, PGD, HELLS, CENPE, CFAP20, FEN1, HPF1, MPC2, HMGXB4, DEK, NCAPD2, UBE2S, SUMO2, RFC3, CLTA, DKC1, MRPL14, MAGOH, MAD2L1, UQCRC1, RHEB, GON7, TPGS2, SGO1, NEDD1, ATG3, SAMD1, TPR, PBRM1, HNRNPC, SHMT2, MCM7, AURKAIP1, STMN1, CENPF, ENY2, PCLAF, ROMO1, MTHFD1, BIRC5, PSMC5, IDH2, NUDT21, CDKN2C, FAM111B, USP1, PRC1, YBX1, NUDT5, MAGOHB, ANAPC15, KHDRBS1, CKS2, HNRNPU, NDUFA11, HNRNPDL, FBXO5, CKAP2L, KIFC1, COMMD4, TCERG1, GSTO1, TTK, TMEM106C, MCM2, MRPL57, SLBP, FIBP, PHIP, SMS, CARHSP1, ESCO2, ANP32E, CENPK, ATP5MF, SAC3D1, HNRNPA0, FDFT1, PRDX1, SRSF4, MIS18A, MXD3, AKR1B1, FAM111A, RNASEH2B, RAD21, SRSF10, UBE2C, NELFE, UBE2I, POLR2D, DYNC2I2, DDB2, SIVA1, MRPL22, PTTG1, CLNS1A, H2AC11, ELOC, UBA2, CDCA7, IPO5, MDH1, ATAD2, PRDX2, PTRHD1, ATAD5, TIMM8B, CCNA2, SARNP, RPL14, ACOT7, DAZAP1, G3BP1, KPNA2, RAD51AP1, CKS1B, ATP5IF1, SNRPD2, MCM3, PRKDC, GMPS, KIF23, SRSF2, UBE2V2, FKBP4, XPO1, RALY, TUBB, TPRKB, TIMM23, IMPDH2, H2AC12, HAUS4, BLMH, EIF5A, CENPU, EIF3L, AK2, EWSR1, RPS21, HP1BP3, MRPL47, RAD23B, PPP1CC, PSIP1, BRD7, HINT2, MIF, SMC4, SRP9, DEPDC1, RFC2, PSMA1, MICOS10, COX7A2, E2F2, SET, PSMC3, EIF4E, CEP70, MKI67, ASRGL1, BUD13, TIMELESS, ATIC, RTN3, HMGB3, CDKN3, SF3B5, RPP30, H2AC14, NOLC1, NDUFB10, HMGN1, BUB3, MTHFD2, NOP56, JADE1, NDUFA6, RIF1, ATP5MJ, NCAPH, HSBP1, CDC6, DSCC1, H3C2, H3C3

Column: 41467_2024_51767_MOESM5_ESM.xlsx-DP_re-gene
Genes (374): ACTR2, PTPRCAP, ZNF280D, LAT, RBIS, MAP1LC3B, ARID4B, PHF20L1, TXNIP, TNRC6B, ELOVL4, PET100, SLC38A2, CAMK4, FGFR1OP2, CCNH, ITGAE, SEPTIN1, ZNF292, PRPF38B, TRA2A, COPB1, SEC61B, PPP1R12A, GUK1, GTF3A, CLK1, ANXA11, ZNF207, SRP14, TLE5, ITM2C, MFF, DDIT4, TRAF3IP3, AFF4, NT5C, YTHDC1, GLRX, ERP29, PTDSS1, SOX4, JUN, TBC1D10C, TAF7, NUCB2, POLR1D, CD38, CD247, CIRSR, PTPN2, LPXN, FXR1, LSM8, KLF6, SYF2, PNN, TSC22D1, C12orf57, ACAP2, CD8B, ADA, DOCK8, H3-3B, CHI3L2, ATP5F1E, ARHGAP15, CD52, SPSB3, TSC22D3, WDR33, PCBP2, WASF2, HDAC7, RTN3, UBXN1, RAC2, LBH, UBC, ARHGEF7, PTP4A2, CD1B, PNISR, TECR, H1-2, NCOA4, PABPN1, MAX, BTG2, CUX1, FBLN5, BPTF, RSF1, PTPN7, VOPP1, GRB2, MYADM, HSPA1B, PAXX, THOC2, MTA3, SSH2, ACAP1, IGBP1, NARF, LBR, CACYBP, PPP2CA, DAZAP2, POLD4, H3-3A, RNASEK, EPC1, USP15, XBP1, BTG1, NDUFA5, LCK, LTB, AKAP9, HSP90AA1, DNAJB4, ISG20, ATP6V0C, AEBP1, H2AC6, TMCO1, LSM2, DCK, SYPL1, SMNDC1, UGP2, UPF3A, RAG2, DUSP1, RGS10, HDAC1, CSNK1A1, RHOH, SMPD3, RAB11B, CD2, TMED4, PTCRA, CHD2, TIMM13, CD7, PIAS1, DSTN, SELENOF, GMFG, SH3BGRL, CD82, HNRNPK, ATP5MG, EIF1, CD3G, BEX3, MAL, DAPK1, STAG2, FBXL12, ACIN1, SCAND1, CD4, ALKBH7, FYRD1, RBM39, CD3E, GLUL, RNASEH2B, IL2RG, TCP1, DDX3X, TKT, NIPBL, SF3B1, ELF1, MXD1, CD1C, SLAMF1, CGGBP1, HSPH1, SMARCA4, DDX5, DDX6, KMT2E, NCOR1, PCBP1, GATA3, PNPLA2, ROCK1, STMP1, PSAP, KDM5A, UBE2B, ZC3HAV1, ETS1, TERF2IP, TOP1, RCSD1, TAX1BP1, LDLRAD4, LUC7L3, SLC25A5, RHOB, GABARAPL2, AIF1, STXBP2, GADD45B, OSTC, GRAP2, TIA1, RBBP6, MPLKIP, RNF149, FNBP1, ZNF428, RSBN1L, PHF14, TDG, SRSF5, EAPP, PIN1, SIVA1, DNAJB1, IL7R, SIT1, RACK1, MTRFR, SH3TC1, H1-0, UBE2J1, HSPA1A, CNOT7, CYFIP2, SECISBP2, GCC2, OTUB1, DGKA, EPHX2, DNAJB6, CHCHD7, CHD1, SEC62, EIF3M, SON, CD8A, REST, NEMF, THEMIS, ACADVL, SEPTIN9, PPP1R2, TNFAIP8, UQCRB, APBB1IP, MOB4, UCP2, ABI1, UBXN4, CD99, BCL2L1, RBCK1, MRPS5, PNRC1, CCNI, UBL5, CCAR1, WAS, RNF7, NDUFB4, ADH5, N4BP2L2, AQP3, TFDP2, ARHGEF1, SLA, CIRBP, TIAL1, TRABD, SPCS1, PPP6C, RASSF6, MDM4, ISCU, BEX4, ATP6V1G1, NBDY, IL32, CITED2, PTPRC, TMEM123, RGS2, GRSF1, DAD1, BCL11B, SEPTIN6, PAIP2, GPSM3, H1-10, RPAIN, TCF12, ZFP36L2, EIF1B, SEC11A, OGA, IKZF1, HSPB1, MBNL1, CCND3, ANAPC16, LEF1, NFATC3, FYB1, GTF2I, SRPK2, SH2D1A, TRAT1, MZB1, DNTT, CHORDC1, C18orf32, SERINC3, CHD4, ARGLU1, H2AJ, RAG1, CCDC107, CCR9, LAIR1, CCNL1, ARHGAP4, CDKN1B, PHF3, UBQLN1, CNOT2, CHURC1, RBM6, RBM4, NKTR, SATB1, CDK6, MMADHC, SSBP2, GPBP1, CD1E, NREP, SCAI, WSB1, CD3D, CD1A, BAX, TXN, ATRX, RPS27L, UQCRC2, AKIRIN2, HMGN3, UBB, LCP1, LMBRD1, NAPA, CYP2U1, VAPA, MAPRE2, MTDH, BRD2, ARPP21, THYN1, IRAG2, DDX17, TCF7, ZRANB2

Column: 41467_2024_51767_MOESM5_ESM.xlsx-abT_entry-gene
Genes (111): TPT1, CCR9, ILF3, CNN2, FUS, RNASET2, GNAS, CORO1A, LAT, STK17B, NCOR2, DAD1, JAK1, SF1, ARHGEF1, FYB1, SATB1, C19orf53, SLC2A3, EVL, LZTFL1, REL, MT-ND1, APEX1, IL16, ARMH1, LEF1, USP15, ANXA6, HCLS1, NDFIP1, ITM2A, MT-ATP8, ETS1, CHI3L2, LAPTM5, LIMD2, MT-CO2, ZAP70, TMEM123, CAP1, PFN1, TRAT1, ALOX5AP, NR4A1, TPM3, ABLIM1, ACTB, SELENOH, MRPL52, BCL11B, BBLN, TOX, MT-ND6, LRRFIP1, CD247, HLA-E, RAC2, HNRNPH1, DGKA, SARAF, SH3BGRL3, HCST, BACH2, ITGA4, CD44, TMC8, MCUB, TMBIM6, IKZF1, ACTR3, STK4, DDX5, MT-ATP6, ID3, SEPTIN1, MT-CO3, PTPRC, CD2, ITGB2, LBH, HNRNPDL, TOX2, MT-ND3, MT-ND4, PKM, MT-ND4L, TMSB10, STK17A, LEPROTL1, CELF2, CD96, CAMK4, OCIAD2, MT-ND5, ARPC5, ANKRD44, JUNB, THEMIS, RAP1B, ABRACL, SKAP1, MT-CYB, MT-ND2, PPP1R18, TBC1D10C, GATA3, MARCKSL1, TRAF3IP3, LCP2, MT-CO1

Column: 41467_2024_51767_MOESM5_ESM.xlsx-CD4T-gene
Genes (93): MX1, IRF7, CD5, EEF1D, IFITM2, FYB1, GIMAP1, SELL, CD247, ANXA2R, FCGRT, FLT3LG, CYLD, SCML4, KLF2, GPSM3, RIPOR2, TMSB10, TPT1, EEF1G, ARPC5, BCL11B, CD40LG, TRAF3IP3, NOSIP, UBE2L6, TOMM7, ADD3, EMP3, GIMAP7, CNN2, RASGRP2, NDFIP1, LSP1, NACA, ETHE1, CD37, SIT1, SP110, BIN1, RGS10, PRMT2, ABLIM1, S100A11, IL16, SCML1, LDHB, LIMS2, XAF1, LAT, MAD1L1, EIF3E, SARAF, ARMH1, GIMAP4, CHI3L2, TC2N, ABRACL, LTB, OXNAD1, DENND2D, SATB1, UBA52, CCND3, TMIGD2, RACK1, EEF1A1, LAMTOR4, STAT1, OCIAD2, IFI6, RNASET2, IFITM1, IFI44L, CTSL, NOP53, ISG15, TMEM123, SELENOW, ITM2A, LAPTM5, IL27RA, CCR7, CORO1B, EEF1B2, EVL, CAPG, CD6, EIF2S3, LY6E, RETREG1, TRAT1, IL7R
